Source: Rummagene, which extracts columns of genes from supplementary tables. Genes are given as human symbols even where the study used another organism, and not in the table's order.

Genes (304): NADK, TBC1D17, SEMA6C, CLSTN2, PRR12, TMEM248, PPDPF, FRS3, INTS9, BRF1, PRDM16, CDHR2, ASPSCR1, ANGPTL4, RELN, SERF1A, PTPN5, CIMAP1D, BCL2L10, GPER1, THBS3, SLC75A1, HDLBP, NTN1, IGHMBP2, UBXN6, AKAP12, SPECC1, SLC6A11, BCAT2, ABRAXAS1, FAT1, FAM20C, RASSF10, NHSL1, AGAP1, ABCB8, ZSCAN18, DLG2, TCEAL4, CATSPERQ, POMGNT2, SPTBN2, SSUH2, ARHGAP45, PSD, WDR1, ZNF71, NUMA1, GRIN2B, CIITA, TBC1D9, CAPRIN1, ANAPC1, WHRN, MSANTD1, CCDC92B, XRCC1, SERF1B, DUSP18, BCAR1, TTLL10, TEX44, DACH2, ADSS1, DHX38, ANKRD13A, PAPLN, NUAK1, CHGB, CDC42BPA, TYK2, NADK2, ZNF420, RASA4, HIPK4, NARF, TBC1D2, TYRO3, CIC, ADAM19, ABR, CLTB, PTGDR2, MNS1, CCR7, SZT2, CDO1, POP7, DCAF7, NDST2, NIT1, MYDGF, TPH2, ZBTB47, OPTN, CARTPT, UROC1, CSNK1D, FAR2, FLNB, TMUB2, TCERG1, CFAP251, LRRC4B, TMEM131, GRM6, RPH3AL, ZBTB35, TET3, GCM2, EYA4, SCRN1, GJC2, MEGF9, PARD3, TRPM1, TLR10, OVOL3, MMP23B, TACR1, CIMAP1C, RASAL1, B3GNT7, COX11, CAT, NOD2, TFAP2E, TMTC1, TCEAL2, CACNA1H, CAPN2, CABIN1, PLCH2, CAMKK1, RNF150, ARPC1B, DHRS1, PICALM, ITGB4, CAMSAP3, KIAA1549L, UBTF, RALGAPB, ZNF622, RGS3, F12, TLE3, GTF3A, RIMS3, ITPR3, ARSD, TCAF2, TMEM123, NRP2, CSDC2, LRWD1, STX4, BTNL9, PTPN1, PPP1R3D, COA4, SPPL2B, POLR3B, ACAP3, CPTP, PSG4, MYO1F, PYGM, SPHK1, C4orf46, CACNA2D4, SPPL3, CDC42EP4, CELSR2, FBRSL1, NAT10, GPHN, RAP1GAP, ADAMTS5, OTOR, FBXO46, PLEKHG5, ASL, ESS2, SIPA1L3, TMEM9B, STMN1, PHC2, ULBP2, SOCS1, ZBTB17, EFCC1, MYH9, TOX2, SHKBP1, LYPD3, NYAP2, SLC22A11, GDF5, TNFRSF6B, RERE, KCNF1, STIMATE-MUSTN1, MAP6, SPPL2C, SYNJ2, SLC5A9, SLCO4A1, ASPNAT, SYT7, DRG2, ECEL1, TRABD2B, GPLD1, ALPK3, PPP1R26, RASA4B, MMP2, PLEC, ADRA1D, EBF3, TWIST2, MAF1, CCDC88B, ATG16L2, RNF32, KALRN, LAMC3, RETREG3, C15orf61, APBA1, PRRX2, ERBB4, APBA2, KCNQ2, STIMATE, IRS1, LYL1, SLC5A1, MIER2, YWHAG, ARB2A, SGSM2, CTNS, TMUB1, C8orf44-SGK3, MROH5, SLC10A4, NCOR2, AMDHD2, AMIGO2, ANKK1, MLLT1, KCNK4, ARC, RGMB, MASTL, PRKAG2, TGFBRAP1, TPPP, ARF6, DCHS2, MAFB, AHNAK2, CSF3, ASB6, DCTN1, ELP1, FYCO1, MPG, CREB3L1, SBF1, EML2, ZNF629, XRCC3, WDR81, CCDC9B, SGSH, FLNA, ITGA3, WDFY3, MBD1, A4GALT, ARMCX4, NUDT22, ADAM33, ZNF124, SIPA1L2, CPNE5, KCNAB2, PTPRU, SGK3, KCNN2, DHX34, TBL3, SETD1B, WDR33, HMG20B, HTR6, MTHFR, TFAP2A, DGKQ, PLSCR3
Column: 11064_2026_4665_MOESM8_ESM.xlsx-Sheet1-gene

Paper: PMC12830485
